Gene lists read by software from the paper's tables and supplementary files (Rummagene). Names were converted to human gene symbols, whatever the organism studied; row order is not kept.

Genes (30): ANKRD1, BCL3, BTG2, CEBPA, CEBPD, EGR1, EGR2, EGR3, FOS, FOXA1, FOXA3, HES6, IRX3, IRX5, KLF2, MAF, MITF, MUC1, MYB, NFE2, NFKBIZ, NMI, NOSTRIN, NR1H4, PAX8, POU2F3, RORC, SERTAD1, TAX1BP3, ZFP36
Column: v1.xml-Table_1-Gene

Genes (35): ANKRD26, BRD8, CAMK4, CBL, CIITA, CLOCK, ETS1, ETV1, ETV5, FOSB, FOXN3, HIVEP3, HLTF, HMBOX1, HMGB2, HMGN5, IKZF3, MED14, MEF2C, MYCN, NR1D2, PIR, PTTG1, RFX3, RSF1, RUNX3, SCML1, SHOX2, SHPRH, SMARCA1, SP4, TAF4B, TFDP2, TRIP13, ZNF496
Column: v1.xml-Table_1-Gene_1

Paper: PMC8035426
